Paper: PMC11170505
Gene lists read by software from the paper's tables and supplementary files (Rummagene). Names were converted to human gene symbols, whatever the organism studied; row order is not kept.

Column: tcr-13-05-2094-supplementary.pdf-0-ID
Genes (34): APOH APP CCND2 COL3A1 COL5A2 CXCL6 FGFR1 FSTL1 ITGAV JAG1 JAG2 KCNJ8 LPL LRPAP1 LUM MSX1 NRP1 OLR1 PDGFA PF4 PGLYRP1 POSTN PRG2 PTK2 S100A4 SERPINA5 SLCO2A1 SPP1 STC1 THBD TIMP1 TNFRSF21 VAV2 VEGFA
